Source: Rummagene, which extracts columns of genes from supplementary tables. Genes are given as human symbols even where the study used another organism, and not in the table's order.

Genes (301): ACBD7, ACTG2, ACVR1, AGTR1, AIM2, AKAP10, ALKBH5, ALOX5AP, ANGPT1, ANKMY1, ANKRD30BL, ANKRD46, ANKRD9, AREL1, ARF1, ARF6, ARMCX6, ARPC5, ASF1A, ASL, ASPH, ATG16L1, ATP12A, ATP8B1, AURKC, BACH1, BARHL1, BCL10, BDKRB2, BEAN1, BEX5, BIRC5, BUB1, BUB3, C1orf216, C5orf24, C6orf62, CA9, CBL, CBR1, CCDC3, CCDC50, CCDC77, CCL20, CCL5, CCN1, CCN2, CCNC, CCT2, CD274, CDC25A, CDRT15L2, CENPO, CKAP2, CKB, CLCN4, CLEC11A, CLIP4, CNKSR3, CNN3, CNOT7, COA5, COL9A3, CPA4, CPEB2, CRIM1, CRIP1, CXCL5, CYRIB, DDX41, DDX47, DESI1, DGCR2, DIP2A, DIPK1B, DNAJB6, DPP9, DUSP22, DUSP6, ECE2, ECT2, EDN1, EEF1A1, EEF1A2, EIF4G2, EMD, ENAH, ERLIN1, ESCO2, F2RL2, F3, FABP6, FAM162A, FANK1, FCER1G, FERMT2, FGF18, FGF2, FGGY, FJX1, FOXA1, GART, GJB4, GLMN, GOLPH3, GOSR1, GTF2H4, H1-10, HAUS2, HDAC7, HEXB, HIP1, HLTF, HNRNPA0, HOXB2, HOXB6, HSD11B1, HSPG2, HYOU1, IDI1, IK, IL11, ISM1, ITGA2, ITGAX, ITGB1, JPH2, KCNK3, KCNS2, KDM6A, KIAA1671, KIF21A, KIFC1, KLF6, KPNA2, KRT222, KRTAP20-2, LAMTOR2, LGMN, LIMS2, LMAN2L, LRFN5, LRRC15, LUM, LURAP1L, LYPD1, LYPLAL1, MAEA, MAP1LC3B, MAP3K20, MAPK1IP1L, MARCKS, MAT2B, MCM3AP, MED21, MEGF8, MINPP1, MLF1, MMP9, MRTO4, MT1E, MT1X, MTMR1, NDUFA7, NECAB2, NEK2, NEK7, NFIB, NGF, NIF3L1, NIPAL3, NIPSNAP3A, NMNAT1, NR1D2, NR2C2, NR2F2, NSUN5, ODAPH, OR10AD1, OR1I1, PAGE5, PAX4, PCNX4, PDE7A, PDIA4, PDIA6, PIK3CD, PILRA, PLAGL1, PLEKHA5, PLEKHA7, PLXNA1, POLR2D, PPHLN1, PPM1A, PPM1B, PPP1R9A, PPP2R2A, PPP4C, PPP4R2, PPP4R3A, PRC1, PRKCA, PRP4K, PRSS23, PSAT1, PSMB8, PTPN21, QKI, RAB23, RAI1, RALB, RBKS, RBM14, RBM3, RBM39, RCAN3, REEP5, RELL1, RGS5, RHNO1, RNF144B, RNF150, RPL23, RYK, S100A1, SAA1, SAC3D1, SAMD4A, SCG5, SEC16A, SEC23A, SEC24A, SFMBT1, SLC11A2, SLC12A2, SLC16A1, SLC16A6, SLC39A10, SLC61A1, SLC7A2, SLC9D1, SLITRK4, SLPI, SMARCD1, SMNDC1, SMOC1, SORBS2, SOX3, SP140, SP140L, SPACA9, SPATA17, SPATA4, SPTBN1, SSTR5, STAG1, STMN2, SUDS3, SYCE3, TANK, TASOR, TBC1D4, THAP1, THBS1, THRB, TIAL1, TMEM101, TMEM141, TMEM200A, TMEM35A, TMPO, TMPRSS2, TMT1A, TNFSF13B, TPM1, TRAM2, TRAPPC6A, TRIM8, TSNAXIP1, TSPYL4, TUBB2B, TXNDC16, UBASH3B, UGCG, UGP2, UNG, USF2, USP40, UST, VCF2, VHLL, VRK3, VWA5A, WDR45B, WDR47, WFDC3, ZDHHC21, ZDHHC6, ZEB2, ZMPSTE24
Column: oncotarget-08-61133-s002.xls-Differential_Data-Annotation
Caption: 15, 29. Among the limited downregulated genes are chemokines and cytokines (Table 2 and **Supplementary Data 1**)

Genes (244): ACTG2, ACVR1, AGTR1, AIM2, ALKBH5, ALOX5AP, ANGPT1, ANKMY1, ANKRD46, ANKRD9, ARF1, ARF6, ARPC5, ASF1A, ASPH, ATG16L1, ATP12A, ATP8B1, AURKC, BARHL1, BCL10, BDKRB2, BEAN1, BIRC5, BUB1, BUB3, C1orf216, C5orf24, C6orf62, CA9, CBR1, CCDC3, CCDC50, CCDC77, CCL20, CCN1, CCN2, CCNC, CD274, CDC25A, CENPO, CKAP2, CKB, CLCN4, CLEC11A, CNKSR3, CNN3, CNOT7, COA5, COL27A1, COL9A3, CPA4, CPEB2, CXCL5, CYRIB, DDX41, DESI1, DIPK1B, DNAJB6, DPP9, DUSP22, DUSP6, ECT2, EDN1, EEF1A1, EEF1A2, EIF4G2, F2RL2, F3, FABP6, FAM162A, FANK1, FCER1G, FERMT2, FGF18, FGGY, FJX1, FOXA1, GJB4, GLMN, GOLPH3, GOSR1, GPRC5A, H1-10, HAUS2, HDAC7, HEXB, HLTF, HOXB2, HOXB6, HSD11B1, IDI1, IGF2, IL11, ISM1, ITGAX, ITGB1, JPH2, KCTD14, KDM6A, KIAA1671, KIF21A, KRT222, KRTAP20-2, LAMTOR2, LGMN, LIMS2, LMAN2L, LRFN5, LRRC15, LURAP1L, LYPD1, MAEA, MAP1LC3B, MAP3K20, MAPK1IP1L, MAT2B, MED21, MEGF8, MINPP1, MLF1, MMP9, MRTO4, MT1E, MT1X, NECAB2, NEK2, NFIB, NGF, NIF3L1, NIPAL3, NMNAT1, NR1D2, NR2F2, ODAPH, OR10AD1, OR1I1, OR2AJ1, PAGE5, PAX4, PCNX4, PDE1C, PDE7A, PDGFRA, PDIA4, PDIA6, PIK3CD, PILRA, PLAGL1, PLEKHA5, PLEKHA7, PLXNA1, POLR2D, PPHLN1, PPM1A, PPM1B, PPP1R9A, PPP2R2A, PPP4C, PPP4R3A, PRC1, PRKCA, PRP4K, PRSS23, PSAT1, PTPN21, RAB23, RAB4B, RAI1, RALB, RBKS, RBM39, RCAN3, REEP5, RHNO1, RNF144B, RNF150, RYK, S100A1, SAA1, SAA4, SAC3D1, SAMD4A, SCG5, SEC16A, SEC23A, SEC24A, SFMBT1, SLC11A2, SLC12A2, SLC39A10, SLC61A1, SLC7A2, SLPI, SMARCD1, SMNDC1, SMOC1, SORBS2, SOX3, SP140, SP140L, SPACA9, SPATA4, STAG1, STMN2, SUDS3, SYCE3, TANK, TASOR, TBC1D4, THAP1, TM4SF19, TMEM101, TMEM141, TMEM200A, TMEM35A, TMPRSS2, TMT1A, TNFSF13B, TPM1, TRAM2, TRAPPC6A, TRIM8, TSNAXIP1, TSPYL4, TUBB2B, TXNDC16, UBASH3B, UGP2, UNG, USF2, USP40, UST, VCF2, VHLL, VRK3, VWA5A, WDR45B, WDR47, WFDC3, ZDHHC21, ZDHHC6, ZEB2, ZMPSTE24
Column: oncotarget-08-61133-s002.xls-Differential_Data-Unnamed_16
Caption: 15, 29. Among the limited downregulated genes are chemokines and cytokines (Table 2 and **Supplementary Data 1**)

Genes (216): ACBD7, ACVR1, AGTR1, AKAP10, ALKBH5, ANGPT1, ANKRD46, ANKRD9, AREL1, ARF1, ARF6, ARMCX6, ARPC5, ASF1A, ASL, ASPH, ATG16L1, ATP8B1, BACH1, BCL10, BIRC5, BUB1, BUB3, C1orf216, C5orf24, C6orf62, CBL, CCDC3, CCDC50, CCDC77, CCN1, CCN2, CCNC, CCT2, CD274, CDC25A, CENPO, CKAP2, CKB, CLCN4, CLIP4, CNKSR3, CNN3, CNOT7, COA5, COL9A3, CPA4, CPEB2, CRIM1, CYRIB, DDX41, DDX47, DESI1, DGCR2, DIP2A, DIPK1B, DNAJB6, DUSP22, DUSP6, ECE2, ECT2, EDN1, EEF1A1, EEF1A2, EIF4G2, EMD, ENAH, ERLIN1, ESCO2, F2RL2, F3, FERMT2, FGF2, FGGY, FJX1, FOXA1, GART, GLMN, GOLPH3, GTF2H4, H1-10, HDAC7, HEXB, HIP1, HLTF, HNRNPA0, HOXB2, HOXB6, HSPG2, HYOU1, IDI1, IK, ITGA2, ITGB1, JPH2, KDM6A, KIAA1671, KIF21A, KIFC1, KLF6, KPNA2, LGMN, LIMS2, LMAN2L, LUM, LURAP1L, LYPD1, MAEA, MAP1LC3B, MAP3K20, MAPK1IP1L, MARCKS, MAT2B, MCM3AP, MED21, MINPP1, MTMR1, NEK2, NEK7, NFIB, NGF, NIF3L1, NIPAL3, NIPSNAP3A, NR1D2, NR2C2, NR2F2, NSUN5, OR10AD1, PCNX4, PDE7A, PDIA4, PDIA6, PIK3CD, PLAGL1, PLEKHA5, PLEKHA7, PLXNA1, POLR2D, PPHLN1, PPM1A, PPM1B, PPP1R9A, PPP2R2A, PPP4C, PPP4R2, PPP4R3A, PRC1, PRKCA, PRP4K, PRSS23, PSAT1, PTPN21, QKI, RAB23, RAI1, RALB, RBM14, RBM3, RBM39, RCAN3, REEP5, RELL1, RHNO1, RNF144B, RNF150, RYK, SAC3D1, SAMD4A, SEC16A, SEC23A, SEC24A, SFMBT1, SLC11A2, SLC16A1, SLC39A10, SLC61A1, SLC9D1, SMNDC1, SMOC1, SOX3, SP140, SP140L, SPTBN1, STAG1, SUDS3, TANK, TASOR, TBC1D4, THAP1, THBS1, THRB, TIAL1, TMEM101, TMEM200A, TMPO, TMT1A, TPM1, TRAM2, TRIM8, TSPYL4, TUBB2B, TXNDC16, UBASH3B, UGP2, UNG, USF2, USP40, UST, VRK3, WDR45B, WDR47, ZDHHC21, ZDHHC6, ZEB2, ZMPSTE24
Column: oncotarget-08-61133-s002.xls-Diff_Data_CNN_SC_vs_Vec_SG_UP-Annotation
Caption: 15, 29. Among the limited downregulated genes are chemokines and cytokines (Table 2 and **Supplementary Data 1**)

Genes (172): ACVR1, AGTR1, ALKBH5, ANGPT1, ANKRD46, ANKRD9, ARF1, ARF6, ARPC5, ASF1A, ASPH, ATG16L1, ATP8B1, BCL10, BIRC5, BUB1, BUB3, C1orf216, C5orf24, C6orf62, CCDC3, CCDC50, CCDC77, CCN1, CCN2, CCNC, CD274, CDC25A, CENPO, CKAP2, CKB, CLCN4, CNKSR3, CNN3, CNOT7, COA5, COL27A1, COL9A3, CPA4, CPEB2, CYRIB, DDX41, DESI1, DIPK1B, DNAJB6, DUSP22, DUSP6, ECT2, EDN1, EEF1A1, EEF1A2, EIF4G2, F2RL2, F3, FERMT2, FGGY, FJX1, FOXA1, GLMN, GOLPH3, GPRC5A, H1-10, HDAC7, HEXB, HLTF, HOXB2, HOXB6, IDI1, IGF2, ITGB1, JPH2, KCTD14, KDM6A, KIAA1671, KIF21A, LGMN, LIMS2, LMAN2L, LURAP1L, LYPD1, MAEA, MAP1LC3B, MAP3K20, MAPK1IP1L, MAT2B, MED21, MINPP1, NEK2, NFIB, NGF, NIF3L1, NIPAL3, NR1D2, NR2F2, OR10AD1, PCNX4, PDE1C, PDE7A, PDIA4, PDIA6, PIK3CD, PLAGL1, PLEKHA5, PLEKHA7, PLXNA1, POLR2D, PPHLN1, PPM1A, PPM1B, PPP1R9A, PPP2R2A, PPP4C, PPP4R3A, PRC1, PRKCA, PRP4K, PRSS23, PSAT1, PTPN21, RAB23, RAI1, RALB, RBM39, RCAN3, REEP5, RHNO1, RNF144B, RNF150, RYK, SAC3D1, SAMD4A, SEC16A, SEC23A, SEC24A, SFMBT1, SLC11A2, SLC39A10, SLC61A1, SMNDC1, SMOC1, SOX3, SP140, SP140L, SPIN2A, STAG1, SUDS3, TANK, TASOR, TBC1D4, THAP1, TMEM101, TMEM200A, TMT1A, TPM1, TRAM2, TRIM8, TSPYL4, TUBB2B, TXNDC16, UBASH3B, UGP2, UNG, USF2, USP40, UST, VRK3, WDR45B, WDR47, ZDHHC21, ZDHHC6, ZEB2, ZMPSTE24
Column: oncotarget-08-61133-s002.xls-Diff_Data_CNN_SC_vs_Vec_SG_UP-Unnamed_16
Caption: 15, 29. Among the limited downregulated genes are chemokines and cytokines (Table 2 and **Supplementary Data 1**)

Genes (85): ACTG2, AIM2, ALOX5AP, ANKMY1, ANKRD30BL, ATP12A, AURKC, BARHL1, BDKRB2, BEAN1, BEX5, CA9, CBR1, CCL20, CCL5, CDRT15L2, CLEC11A, CRIP1, CXCL5, DPP9, FABP6, FAM162A, FANK1, FCER1G, FGF18, GJB4, GOSR1, HAUS2, HSD11B1, IL11, ISM1, ITGAX, KCNK3, KCNS2, KRT222, KRTAP20-2, LAMTOR2, LRFN5, LRRC15, LYPLAL1, MEGF8, MLF1, MMP9, MRTO4, MT1E, MT1X, NDUFA7, NECAB2, NMNAT1, ODAPH, OR1I1, PAGE5, PAX4, PILRA, PSMB8, RBKS, RGS5, RPL23, S100A1, SAA1, SCG5, SLC12A2, SLC16A6, SLC7A2, SLITRK4, SLPI, SMARCD1, SORBS2, SPACA9, SPATA17, SPATA4, SSTR5, STMN2, SYCE3, TMEM141, TMEM35A, TMPRSS2, TNFSF13B, TRAPPC6A, TSNAXIP1, UGCG, VCF2, VHLL, VWA5A, WFDC3
Column: oncotarget-08-61133-s002.xls-Diff_Data_CNNvs_Vec_Down-Annotation
Caption: 15, 29. Among the limited downregulated genes are chemokines and cytokines (Table 2 and **Supplementary Data 1**)

Genes (73): ACTG2, AIM2, ALOX5AP, ANKMY1, ATP12A, AURKC, BARHL1, BDKRB2, BEAN1, CA9, CBR1, CCL20, CLEC11A, CXCL5, DPP9, FABP6, FAM162A, FANK1, FCER1G, FGF18, GJB4, GOSR1, HAUS2, HSD11B1, IL11, ISM1, ITGAX, KRT222, KRTAP20-2, LAMTOR2, LRFN5, LRRC15, MEGF8, MLF1, MMP9, MRTO4, MT1E, MT1X, NECAB2, NMNAT1, ODAPH, OR1I1, OR2AJ1, PAGE5, PAX4, PDGFRA, PILRA, RAB4B, RBKS, S100A1, SAA1, SAA4, SCG5, SLC12A2, SLC7A2, SLPI, SMARCD1, SORBS2, SPACA9, SPATA4, STMN2, SYCE3, TM4SF19, TMEM141, TMEM35A, TMPRSS2, TNFSF13B, TRAPPC6A, TSNAXIP1, VCF2, VHLL, VWA5A, WFDC3
Column: oncotarget-08-61133-s002.xls-Diff_Data_CNNvs_Vec_Down-Unnamed_16
Caption: 15, 29. Among the limited downregulated genes are chemokines and cytokines (Table 2 and **Supplementary Data 1**)

Genes (72): ACVR1, ARF1, ARF6, ARPC5, ATP8B1, BIRC5, BUB1, CCN1, CCN2, CCT2, CDC25A, CKB, CLCN4, CNKSR3, CNN3, CPEB2, CRIM1, DDX41, DDX47, DUSP22, DUSP6, EEF1A1, EEF1A2, EMD, ENAH, GART, GTF2H4, HIP1, HLTF, HNRNPA0, HYOU1, ITGA2, ITGB1, KIF21A, KIFC1, LGMN, MAEA, MAP3K20, MARCKS, MINPP1, MTMR1, NEK2, NEK7, NR1D2, NR2C2, NR2F2, PIK3CD, POLR2D, PPM1A, PPM1B, PPP1R9A, PPP2R2A, PPP4C, PRKCA, PRP4K, PTPN21, RAB23, RALB, RBM14, RBM3, RBM39, RCAN3, RYK, SLC11A2, SMOC1, SPTBN1, THBS1, THRB, TIAL1, TPM1, TUBB2B, VRK3
Column: oncotarget-08-61133-s003.xlsx-Up-regulation_with_CNN1-phosphoprotein_phosphatase_activity
Caption: cells with the vector-transfected control FE-RAS cells. The 242 upregulated and 121 downregulated genes (**Supplementary Data 2**)

Genes (11): ATP12A, CCL20, CCL5, CXCL5, IL11, KCNK3, KCNS2, MT1E, MT1X, SLC12A2, TNFSF13B
Column: oncotarget-08-61133-s003.xlsx-Down-regulation_with_CNN1-cadmium_ion_binding
Caption: cells with the vector-transfected control FE-RAS cells. The 242 upregulated and 121 downregulated genes (**Supplementary Data 2**)

Paper: PMC5617412
